Source: Rummagene, which extracts columns of genes from supplementary tables. Genes are given as human symbols even where the study used another organism, and not in the table's order.

Genes (9): KRT7 KRT3 KRT15 KRT14 KRT5 KRT13 KRT10 KRT8 KRT4
Column: fvets-08-634286.nxml--Unnamed_0
Caption: well. Results were recorded as resistant, susceptible dose dependent, and sensitive as shown in **Table 1**  Minimal inhibitory concentration (MIC) and susceptibility profile of C. krusei clinical isolates (n = 15)ATCC 6258CK1CK2CK3CK4CK5CK6CK7CK8CK9CK10CK11CK12CK13CK14CK15

Paper: PMC8385537
